Source: Rummagene, which extracts columns of genes from supplementary tables. Genes are given as human symbols even where the study used another organism, and not in the table's order.

Genes (12): GNG4, IL2RB, CD5, GNB5, GNGT1, F2R, CNR1, CXCR2, CD52, ITGAX, GAL, OXTR
Column: IANN_53_2014554.nxml--Name
Caption: MCODE (Figure 2(A)), in which 12 nodes of them with a degree of ≥10 (**Table 2**)  Details of 12 genes with a degree of ≥10 in 3 modulesGNGT1GNB5GNG4IL2RBITGAXF2RCNR1CXCR2CD5CD52OXTRGAL

Paper: PMC8741177
